Gene lists read by software from the paper's tables and supplementary files (Rummagene). Names were converted to human gene symbols, whatever the organism studied; row order is not kept.

Genes (2373): ARIH1 SEMA3C ESPL1 APRT ARHGAP31 TUBB4B PALS1 HPDL EDEM3 GOT2 NSD2 CFAP97 CHTF18 PHOSPHO1 EPN3 SPAG5 ZEB1 RHOT2 PLSCR1 FAM81A CASP14 UBXN2A GRIN2C RELT PCK2 PPP4R3B SERPINB12 FDPS DUSP10 YDJC DDAH1 CAVIN1 MEGF6 PAQR8 MVD MAGI1 MRE11 AP1S3 STAC2 APPBP2 HOXC11 BRIX1 SVBP POLA2 CDCA8 COL12A1 RDH10 CMPK2 MINDY4 PLB1 TFCP2L1 EGR2 SLC43A3 PLCG2 ARHGAP4 CEP120 P3H2 P4HA1 GALK2 RBM38 HYCC2 RNF141 WFIKKN1 FANCI PITPNM3 POP1 IL17RC GPBP1 SLC27A3 MYO3A URB1 AQP1 KIF2C MAL2 KLHL3 MBOAT1 CHST2 TRIM47 TGFB2 UPF2 PDGFA HJURP P4HA2 ANKRD54 MARCHF7 SOD3 MCM2 AHCY NAA16 DOCK7 COL11A1 RNF157 SMPD4 TRERF1 EPSTI1 TJAP1 MREG ADPRH TWIST2 SIGMAR1 UBASH3A ARHGEF6 OSBPL3 SMOX RNGTT CLIC3 LCMT2 USP36 ALPK1 IPMK NOD1 CRKL ZNF462 GFOD1 BRMS1L ARHGEF39 SCRN1 FEM1C PPARGC1B PPIF INPP5J THAP11 MAFB UAP1L1 IL22RA1 SNX2 VPS35 RNF144B ATP10B ITPR3 MAT1A MINDY3 CALCRL IFT74 GARNL3 KLK5 ODR4 SYNE3 BIRC3 ETV3 ELOVL7 OSR2 LSM11 CKS2 KBTBD11 CLCA2 CEMIP2 APPL1 CMTM3 RNF126 FGF2 RLIM TUBGCP6 THBS1 NMD3 GOLGA4 DLX2 LMOD1 ZNF503 INPP5A RASSF3 PPP2R3C FZD7 RND2 RHOF RBM14 PYCARD TBC1D2 UBXN7 WNT10B NEB CADM3 LNPEP B4GAT1 SNTG1 TKT TRIB1 TRAP1 PARP14 PRMT9 CRNN ACTG2 DENND4A ARHGEF19 CYFIP2 EMILIN1 LRRC8C CEP170B VEGFC MGAT4A CHPT1 PPARG CKS1B MIER1 RPS5 TRIM17 SMC6 FAR1 SLC16A11 C8orf82 PNMA1 CCDC3 FXYD6 FBXO11 GRWD1 HDGFL3 AGO4 CERS1 TENT2 GXYLT1 EFEMP2 HR ICE2 PLPPR3 HACE1 MAB21L2 H2AX GLCCI1 PNISR SRM CTSL AP3S1 MMADHC RECQL DDX11 CSDE1 RET PDCD1LG2 CCNG2 CORO2B NOP2 IQGAP3 MYCN KIF4A ST6GALNAC6 LYSMD3 SREK1IP1 S100A14 YAF2 PPFIBP1 RXYLT1 ARHGAP45 NTNG1 DMPK LIN7C MTM1 ID4 ERCC2 FN1 BNC2 DCN POPDC3 PTPRG FHDC1 PYCR1 HROB CASP8 FAM180A GRAMD1B PLXDC2 TIAM2 CENPW BCL9L TUB EN1 SLCO4A1 LCP1 PPP6R2 UFSP2 TPCN1 MYC COPB1 ALDH4A1 SLC7A1 RIMKLB BRWD1 CDH3 CRYM PPM1F IRF9 ENTPD8 PIGK TBK1 ADI1 NIN SLC1A5 CWF19L2 RNF11 NMI TP73 AHR MAP4K5 ADARB1 GSE1 AP3B1 CDHR5 MIPOL1 FOXM1 KIF27 SAMD8 MYLK PSAT1 RAD51AP1 NR3C1 WFDC2 ORAI1 ARRDC4 FHL3 SLC35E4 CA9 LETM1 ZWILCH NT5M AQP5 PAX6 TMEM143 MCIDAS ME3 CEBPD CREB5 ILDR1 CRYL1 LRCH3 CCDC85B TANGO2 CTHRC1 TCF20 HBEGF RNF122 PGLYRP3 ERP29 JKAMP KLHL24 ZNF397 SLC35E2B SAYSD1 UBE2T SCP2 SLC46A1 MEDAG C5orf22 CDHR4 SLC37A1 PADI1 IFNAR2 CACNA1E TMCC3 CLPSL2 KIN PAIP2 EGLN3 ELF2 KATNB1 NQO2 SEC63 SOX13 LDLR CRABP2 IDNK TOMM40 SPINK6 HERPUD1 CLK4 PC ITGB6 ALOX15B GBP2 BTBD10 TINAGL1 FKBP10 TOP2B PDGFC TGIF1 MTF2 BCLAF1 FRMD6 MORC3 CHM CRACR2A RAPSN PROCA1 SLC35A1 CCDC91 CLCN4 RBMS1 SLC7A5 ARAF TMEM50B SACK1D DNMT3B EHHADH HIRA TDRD7 DSP TOR2A BUB1B EDN2 ITGAE ZBTB10 SH3TC2 FAM13A ITFG1 NAMPT IER3 IFNGR1 RIPK2 P4HA3 MAP1B COL15A1 NCAPH2 NECTIN1 ZNF395 CCNF ERG VSNL1 UBA3 RASGRP1 ID3 RNF103 GRIK1 PLEKHO2 KIF26B DYNC2I2 LPGAT1 ZFAND1 SEMA5B GNG2 CHD9 AEBP1 PRC1 ALS2CL RGS12 AMPD3 TRANK1 YES1 ATL3 JADE3 CYP26B1 CERT1 ELOVL4 TGM2 TENM2 AMPD2 CCSER2 PFAS BBX SMIM14 PTPN5 CSNK1G3 HNRNPA0 NME4 UGP2 MSANTD3 DTNA CDC42EP4 TNS1 ANKRD50 EEA1 CD14 ABR L3MBTL3 EN2 CASP3 CAPN10 OSBPL8 HSPA13 ABCG2 CORO7 RAB3B PDGFRL RDH13 MKRN2OS KCNK7 TCF7L1 RAPGEF3 TMEM158 PPP1R12A CCNO RPA1 TCAF1 DSG2 ADHFE1 ANKRD35 SFRP1 CLEC3B FGFR2 UPP1 DAAM2 C1R RNF125 CELSR1 AUTS2 FBP2 KHDC4 BCAP29 VAMP5 SUSD6 C1QTNF5 ATF3 QKI SFMBT2 KIAA1671 BTG3 C1S MAPK8 REEP3 DR1 PLEKHA1 SNX13 LMBRD2 GINS3 MATR3 SERP2 FILIP1L TMEM33 SDK2 FAT2 RND1 PIMREG RHOU FAM171A2 PHF14 PDE10A NTN4 GLDN IGSF9 TNS3 FRMD4A RASSF8 FGF1 SERPINE2 MMP20 FAM167A SYNPO2 MRPL12 ABHD12B SLC45A3 UHRF1 RAB18 SNW1 MTHFD1 IFIT5 RHOQ CTDSPL2 UGCG SYTL1 SREBF2 GTF3C3 EBF4 CHMP5 FUT2 SLC6A6 RSAD1 TC2N MALL GPT PIP5K1B SULT4A1 BSN CDC37L1 MYO16 MED16 TENT5C STMN4 TREM1 CERS3 ARL4D TGDS PDIA4 FOXO6 C10orf143 RHCG MBD6 KLHL21 ZNF24 C1QL2 DHCR7 SVEP1 MYRFL TFAP4 CDK2AP1 MEX3C RPS6KL1 HOXC6 PLAU RSRC2 YBX3 ADGRL3 ANGPTL6 ENTREP3 IREB2 GPAT3 HEBP2 HEBP1 COL14A1 SH2D4B IFIT3 RNF223 OBI1 ASS1 SLC16A3 PSRC1 POLK DLD ZMAT3 PAXIP1 LMO1 MTUS1 AHDC1 CXCL8 LMCD1 NHERF4 MBNL2 DUS1L IFNLR1 ALDH2 EPN1 C7orf57 GALC ITGAV NCAPD3 BAZ1A RCN3 TM6SF1 TGFB3 GNE ARID4B RAP1B NCKAP1 DCUN1D1 CACNB4 ZC3H8 CIDEA B9D1 ZSCAN29 SNX10 TRIM28 COMT AKAP11 NMB PCSK1N CNTN2 P2RX7 DENND2B GPX8 EXOC1 C1RL RFC2 RAB23 LSM14A ARHGEF25 CGGBP1 ACTR10 GALNT12 CSGALNACT1 SLC2A12 VPS26A MBLAC1 RFX7 WIPF3 TXNDC5 GADD45B STXBP3 IGFL1 SMARCAD1 TXNRD2 BRMS1 CD274 NOSTRIN UHRF2 KBTBD8 HERC4 NUAK1 MAP3K1 CEACAM16 MPP2 PLEKHH3 PRMT2IP CTBP1 CBLN4 FBXL3 HASPIN RND3 TMEM41B C6orf120 CCDC125 UBR1 AP4S1 TLCD1 ZNF827 CCL17 BCL10 POLD1 ZNF219 DKC1 PLEKHA4 TFDP1 USP47 CENPN LYPD6B BLOC1S4 PRSS56 MDFI NEK1 TMEM184A IL1RN CDCA7L CSRP1 MSX1 CDCA7 QSOX2 UBL3 TIA1 SC5D CALCOCO2 CDCA3 THNSL2 CRTAP CNOT2 NAPRT SLC30A4 SPOCK2 USH1C SP3 TCOF1 PDIA6 CMTM8 PDGFB DAZAP1 MBOAT7 AP1S2 NPPB ERGIC2 MAT2B POC1A CPSF2 PRAG1 MAP2 HNF4G FBXO31 CENPF FRAT2 GPA33 ZDHHC2 STARD3NL RRS1 TNIK PHAX TMSB4X CDK17 TMEM109 ANXA1 ADRA1B CKAP2 EDARADD ITGB3 NCAPG2 PHTF2 WNT7B USP8 LIG1 KIF21A HOXA10 IRS2 PAPPA ABLIM1 KLK7 CSKMT PKMYT1 ZBTB11 TFAP2A RELB SMAD5 MCRIP2 MCM7 MTOR NTN1 TUT7 MRPS6 FLT1 CENPC CHRNA6 ADGRL2 SOX15 ADGRA2 CARD11 PRPH LHFPL2 LY96 TIMP3 PTPN12 ROCK1 ZNFX1 ZMYM5 CDKN1A CNNM1 AHSG FASTKD4 SLC66A2 TMEM87A HAVCR2 SLC25A22 TUBE1 FGFR3 KCP LRIG3 CYP27B1 ALDH16A1 BBS12 PLEKHA7 SRD5A1 CFB PDGFRB SACK1H NOX5 MISP CDT1 ABHD4 TNFSF15 SAT2 KCNQ1 PIK3C2A PLK1 PES1 PLEKHA8 ID1 CDO1 H2BC18 SRSF7 TP53INP1 TMEM235 KAZN TRAM2 SMTN NIPAL4 PTN B4GALNT3 RBM48 LTN1 STK38L NCLN ZNF511 ARL5B C3orf52 TBCEL DNAJA4 TMEM59 PPP1R3C PPP1R3E MAP3K2 H2BC5 WDR4 CUL5 TMEFF1 KTN1 HCFC1R1 TRPC3 NOP9 SPRY4 LONRF1 FRRS1L ZNF354A GGT6 DET1 INTS6 TCF7 PDE5A CPNE2 SORBS1 CCDC80 RIGI TENT5B ZNF628 RIOK3 IL6R LIMK2 CDC40 TELO2 CNOT6L POLE DLK2 ZSCAN2 SGMS1 EGFL7 RABL3 STAG2 SEMA3F AACS ZNHIT6 MXRA5 MEIS1 KRT71 HDAC2 SLC16A5 SLC22A16 MFAP3L RESF1 GABRA2 IFI44 SH3BGRL PLEKHO1 TFAP2E PPIL4 NHS PROZ DDI2 NKTR IFIH1 SFT2D3 PAQR6 PCDHGA4 INTS11 UBE2J1 PTPRS KPNA4 AKIRIN2 KRABD2 TXNDC9 FOXA1 TXNL4B ABCB11 PM20D1 DENND4C DHX58 MGST1 ANKRD45 PHF6 PLAC8 UHMK1 ADISSP TTC39C CENPT RHPN2 ATP1A1 ECM1 TPM2 ACP5 ACTA2 ZC4H2 ESRP2 QPRT OLFML2A MACIR ERBIN THEM4 PIDD1 PRR15 TARDBP SHC3 SLC41A3 LFNG ARHGAP5 GTF2B LSS PEX13 MYBBP1A NEDD9 TMEM26 DLX3 CEP72 ZMYM1 CLHC1 TMEM63C RASGEF1C COMMD3 TTC7A PAX2 CHIC2 VPS37B S100A10 REEP4 SFXN2 BCL2 OGFRL1 RAP1A MED6 PCBD1 ZMYM4 PLEC MRC2 CLDN16 CIRSR ADGRG6 TIMP1 ITGA5 HAPLN4 EXO5 FCF1 GBP5 RBMS2 CCDC136 NDST2 TIFA RO60 SGTB NPTXR NEURL1B CTSK HMGA2 AGMO SLC27A1 ARL4C LAMA4 WASF1 SUV39H1 PIK3CA TRPM7 CSF2 SUSD3 SLC38A9 RAB1A N4BP2 XAF1 CDH13 TNPO1 SLC2A11 KRT17 NSUN2 PIK3C3 EXOSC9 DTYMK BOP1 SRPX2 SIX4 KIAA0040 SRSF2 CDKN1C MAZ PDE3B UBA7 TRIM45 RPS27L NYAP1 HMGCS1 EFR3A MYZAP CD82 ERF FAM3C PASK CA5B RNASEH2A DUSP6 EZH1 DAPK1 CD164 GPRC5C GSTO2 TRPV3 LOXL2 UBE2C ALDH1A3 KIF20A HIPK3 TBCD IL25 AP3M1 CHCHD4 DYNC2H1 SYT7 CAMK2A CHD1 RRP7A SERPINE1 RUNX2 PDZK1 SRSF11 ATP13A3 NBEAL1 BIRC2 TMEM185B ADAMTS2 SEPTIN7 CNN1 BLOC1S6 ENPP5 NIPBL SPTLC1 GREM1 LRRN1 ROR2 OXR1 CPXM1 CERS4 DISP2 CDCA2 TRIP11 KCNQ5 PRR16 TCF12 TRPV2 ASPHD2 DEF6 CBX6 ANGPT1 BBS4 CALR ADAP1 ZNF280D AGO2 CXCR4 ATP6V1A FAM131C TMEM69 OLR1 C9orf40 CLCC1 GGNBP2 IGFBP5 SPEG ATP10A PAK4 PAQR5 IL2RB CCDC88A LIPG CDC25C TSPAN1 ARID4A CKAP5 PWWP2B PAPOLG PLAT SPNS2 SENP3 STAG3 KIFAP3 USP53 DKK1 PYGB ZNF277 SUSD5 EFNA3 GCC2 FRK AGAP3 KRT75 AKT1S1 TMF1 NEIL3 GABPA PLPBP PKIG C3orf38 BLVRB ATP4B EDN1 ADORA2B G6PD NUBP2 QPCT TNF ATP2C2 PNPT1 ETNK2 PLA2G4E SLC41A2 FAS KIF18B ZNF608 C11orf58 HDGF TLX3 NECAP1 HSD17B11 FADS3 EVA1A TUBA4A HSPA5 GPRC5B ZNF296 CIMIP4 EXOC3L2 FERMT2 SQLE ARID2 SUN2 CLDND1 ACAT1 ZC2HC1A NEMF ZNF821 CPZ STAG1 RPS6KA4 TXNRD3 SH2D5 ITGB4 PTHLH EPHA4 STX17 MYBL2 VWA5A GASK1B LYAR TRIM40 ABL2 CAP2 KIF14 RUFY2 GPX3 ZCCHC7 SVOP ZNF644 INKA1 TICRR LNX1 LYPD3 IRF2BPL SEMA3G CALHM2 CWC27 BMPR2 PRRT1 TUBA1B STX7 NT5C SHB COL24A1 GLRX5 FST CFD SERPING1 TDRD9 CREBL2 POLR1G ZSCAN21 UBE2L6 SSH3 COL6A2 IGLON5 XDH MKLN1 DYNC1I2 A2ML1 FOXRED2 TROAP ZBTB33 SH3GLB1 PRUNE1 NAA25 OGA MGAT3 CAPZA1 CCPG1 SAXO2 SPIDR FRMD4B TRIM34 DNASE1 ITGB8 COL6A3 NKIRAS1 CAPRIN2 PANK1 SLC26A1 SMAGP MIOX PPIG CYP2D6 AFF4 SPHK1 KLK6 PHKA2 NUPR1 BRPF3 CTSC SMYD3 MYORG CREG1 CCDC15 STARD4 SHMT2 GDF15 NID1 CIT NFIX RECQL4 VGLL3 KIFC1 DCAF13 CEP20 HOXC13 CIMIP2A FRY ADIRF FLRT2 C5orf24 SLF2 DCTN6 APOBEC1 XYLT1 TMEM221 EIF5A2 CLCF1 GAREM1 HDAC10 QSER1 RIN2 PFKP GAL3ST3 C8orf34 SMPDL3B COL16A1 SLC1A4 ZFR ANKMY2 CEMIP SLCO3A1 HDHD5 SLC48A1 E2F7 PREX1 SECISBP2L YEATS4 PRUNE2 CAD CLDN6 RAB15 DHX36 CLEC16A ITPRIP EIF4A2 PKP1 FNDC3B EIF2AK2 SNX14 CARS2 ADCY9 FADS1 ERBB3 PYCR2 HSF2 CCNB2 CFLAR DLL4 SACK1A ZNF569 PUM2 IKZF2 TMPRSS13 MEOX1 GABARAPL1 PLA2G3 BHLHE41 MTURN TXNIP CRYBG3 MEX3A HHAT TLX2 MYNN ZZZ3 BAHCC1 TK1 TDP1 DSC1 NPC2 LRP1 DPY19L1 TIPE3 E2F8 TGFBI PELI1 PKIA PYROXD1 PIF1 ARSI ITGA11 PHLDA1 FBN3 STX1A FCHSD2 SIX1 MTG1 STAT1 LATS1 IFT57 SLC35F5 RASAL3 PAIP1 DYNC1LI2 KIF5B GALNT8 RNF38 FRS2 SAT1 S100A5 NF1 PRDM5 ANKRD46 MSH4 MAD2L1 MIER3 STAM ZNF792 ZSWIM1 PRDM16 MID1 SLC5A6 BOK RNF39 RSAD2 MELTF TRIB3 POLR2E TLCD4 GCAT TMEM82 EXOC5 ELMOD2 ZNF329 ARHGEF28 CSDC2 TIPE1 PDE6A CPXM2 TSPAN3 SCFD2 CAMKMT TCN2 DNAJC22 NLE1 CD40 ZBTB1 ADCY3 ANKLE1 THSD4 TRAPPC8 TRIM15 ZFYVE16 IRAK3 HTR2A ISG20 SOCS4 STON1 S1PR5 ICAM1 PLEK CEBPB SMOC1 TAB2 CDKL2 PRTFDC1 NCKAP1L MPST ME2 HSD11B1 SHOC2 ANKRD44 LMNA PPM1B MXD1 SGMS2 ARRDC3 MASP1 ETNK1 PKLR FBXO25 TGFBR1 CPSF1 UPK3B MCM5 IRF1 EFR3B SOAT1 CDH2 PAK3 FKBP1B ANKRD63 CHAF1B U2SURP CAND1 INCENP CNOT6 ALCAM RAPGEF5 UBR2 PROM2 PAQR4 UCHL1 NFYB KCTD15 MOB1B KIF22 JAG2 ZNF800 TUBA1A ADO ALAD ARL5A INHBA GSKIP ARHGAP8 CDC14A SPC24 RALGAPA1 ATP2B1 KCNT1 DDX54 ZBTB7C PCYT1B SDK1 TMPRSS2 PITX3 BBS7 NEXN GPATCH2 VCAN ZNF148 GFPT1 JAK2 TMEM145 BRWD3 TM4SF1 TMEM47 SPARC PPHLN1 DNAJC30 SCAF11 EPHA1 COL5A3 SAPCD2 PPFIBP2 SORD TBXAS1 DTX3L TLR4 KLHL32 BRAF LRWD1 CYLD IGFBP1 CPPED1 CCDC186 ADGRL1 MEST PNMT DSC2 ZNF185 AURKB SEMA7A ORC4 LGMN SEMA6A ELL2 HCFC2 TBKBP1 RASSF2 LYN RSPH1 PNPLA1 MINDY2 RNFT2 PGLYRP4 TRIM29 BOC TAX1BP1 MOB1A STARD5 CLIP3 PRR11 MEOX2 DST ATP11B MAN2C1 S100A12 DDX51 RNF19A STX2 ACTC1 RRM2 KIF23 RFC5 CA2 ZKSCAN1 CKAP2L HAUS6 SOX4 ELL3 TRAIP IL15 NCOR2 PHF19 EEFSEC MCM3 SP110 TNRC18 ABCC2 RASGRF2 CRYZ STAU2 STON2 AGPAT2 TSSC4 RIOK2 IGF2BP3 ATG4C COL1A2 SHTN1 C6orf62 SGPP2 NRG1 ANP32E IRAK1 IL18 CD2AP PCSK7 LRRC15 EFEMP1 PIH1D1 PRXL2A IDI1 RRAS2 THBS2 KMT2E ZFP90 GFM2 GPC1 PICALM CEBPE STC2 MACC1 CERS6 E2F5 CHRNA3 SLC49A3 PLAAT3 KLHDC1 WDR90 ESF1 MICU3 ARAP3 SLC52A3 SLC20A1 ADAMTS15 ENG LOXL1 RAP2C IL36R FEM1A FANCD2 HBP1 CPNE5 DCUN1D4 HAUS4 RAPGEF2 MIGA1 VAMP7 ZBTB41 IFRD2 ITGB7 ST8SIA5 SLC12A2 NT5C2 KDM7A TMEM74B COMP YTHDC2 PPP1R16A SYCE2 FRAS1 CBLN3 PPP1R3D EYA4 IGSF9B CCDC112 PDXP PARP8 UBIAD1 DNM1L IRAK1BP1 GPATCH2L BMP7 KIF3C IL1A CREB1 HHATL ZNF184 EXOSC6 ABI1 GPR137B MMP1 TEF TMEM237 IL17D FBXL16 SLC35A5 SMARCA1 MOSPD1 IFT38 PFKL FABP2 TWSG1 NALF2 DLX4 ODF2L CORO6 KRT5 PHF20L1 NDNF ESR1 TRIP13 FNDC10 GAK DEK ACOX2 NES SOCS2 CCL20 CHI3L1 TGFBR3 HECW2 HSPA1L SAC3D1 BTAF1 CDC45 IRX2 PCOLCE2 KRT14 PARP1 NECTIN2 PDS5A MMP13 HAPLN3 MTREX STOM CLDN7 PCDH10 NGEF UNC5B PIGA RAD54L ITPR1 GALNT16 THBS3 ARHGAP42 PPAN CLDN8 PIAS1 VSIR NIPAL1 DHX40 WASL MTR CCDC85C NAT10 NCKAP5L MMP2 PRR5L ARHGDIB CYP2S1 PORCN AKAP1 BLOC1S2 CSF1 RAB8B SAMTOR CENPM WDR35 CCNA2 FTH1 CAB39 MID2 PKN2 CAVIN3 IFI6 YIPF6 SCARF2 SLC25A6 TSC22D2 USP54 HTR2C VCPIP1 SFN SNAPC1 APAF1 EYA3 FAM204A CBLB IFRD1 NCAPH CLPX DENR WNT4 C2 IRF7 LRRN4 TSPAN18 PJA2 SULF2 RIDA SMCO4 NR4A1 CALD1 MAF CDA GYG2 RYBP GZF1 KANK1 TMEM116 PAXX TMEM87B VILL ATF1 COL4A2 GGPS1 IPO9 WNT7A DENND5B B3GNT7 DUSP7 TWF1 FZD5 GALNT18 ZFAND5 HAUS5 RARG GAPDHS TBC1D23 BROX MLKL ADM2 ZNF189 IL18R1 FZD8 MYO18A COXFA4L3 DLG1 TTC13 ALOX15 RASA1 RTN4R MTUS2 CAT TFCP2 DDX39A FBXO30 SULT1B1 RRAGD NPY5R MCM4 TPMT RPGRIP1L BUB1 BNIP2 ASPM TLCD2 MRGPRF RASA3 CCAR1 BNIP3 E2F1 CAMK1 SELENOM DNAJB4 GMFB CBX2 APOD LMNB2 AKAP9 NUDT12 AP5M1 ATG4D DIP2C MICAL2 IPO7 SAR1B TACC2 ARHGEF26 HOPX PLEKHA3 WWTR1 VARS1 PRPF40A RASSF10 SH3BP5 CCNG1 ARSL WASHC4 SEZ6L2 RANBP1 BCLAF3 POLR3H NT5E HYCC1 ZNF32 SH3BGRL2 TMEM125 RANGAP1 HOGA1 RIF1 BMPR1A SLC19A1 MRPL34 TRIM2 MYOCD STYXL2 WDR44 TLN2 RBM19 ARMH4 TLR3 NMU RASL11B MDK LEF1 SLU7 NUP210 ROCK2 AURKA SSBP4 PWP2 FDXR NID2 TTC33 TES DOK6 FGFR1OP2 GAL EDIL3 PCDH17 PUS1 IPO8 RIMS3 PKD1 DCPH1 KRCC1 RAB38 PGP GPR87 FCHO2 COL1A1 CLK1 FGD6 GRAMD1C NUDT9 ARHGAP33 WFDC1 DLX1 CDK16 PDK1 HES4 CNOT7 ARHGAP29 FUCA2 GARIN1B TRPM4 ERRFI1 STRN3 CDKN2AIP HK2 BZW1 DACT1 PARP9 CTSV TMEM250 DPYS NNAT HSPH1 PPP4R2 THPO RAD23A MAP1LC3C DHRS9 NSRP1 FLNA CEP170 C1D TMEM119 PRKCI FUT8 WDR62 USP15 TRIM56 KLHDC2 LSM4 MMP9 MMP12 UFM1 LPCAT4 TXN FGFBP1 SCD MBD3 PTBP3 DNTTIP2 SCOC AFAP1L1 LRRK2 ABCB9 CCN5 PRPF39 IRAK2 PCM1 VASH2 N4BP2L2 RPAP3 TLL2 KLF16 BNIPL PLTP DPYSL3 KLK13 FAIM PPP1R3G FLRT3 HLTF UACA MOV10L1 EFNA1 PITX1 SLC43A1 ORMDL1 ARMC6 NUDT6 ACCS HBS1L TRMT1L INSIG1 CLCN2 MMP11 KIF24 AAK1 SLC67A1 EIF4E COL4A4 PTX3 ARFGEF3 CD47 SCARA3 CLUH KLK11 MRPS25 SSRP1 ELMOD1 RICTOR ELK3 AK1 AXL RNASEL ACAD9 OVOL2 RAB19 PTCH2 OSGEPL1 MYO6 FXR1 CDK2 ATOSA CST6 IMPDH2 SEZ6 RAB29 MPZL3 HS3ST6 RNF180 CFAP57 FMR1 KIF26A LPP BPGM MACROD1 FOXE1 PDLIM5 DLL1 TMEM168 VKORC1L1 ELAC2 XPO1 KRIT1 RCN1 DDHD2 ST3GAL6 SERPINB1 CTDSPL OSBPL11 TRABD2B SNX4 POMC ANTXR2 MYO19 CMTR2 STEAP3 SLC25A10 THEM6 TLR2 PRKACB CYTIP CABCOCO1 CHAC1 SLC30A9 PIRT AIF1L ATG4A TBC1D15 SH3GL2 ZFP2 KSR1 ZNF143 TBC1D16 TIMELESS HAUS2 HIP1 SLC26A4 CLINT1 KIF3A SHANK3 PDE9A DPY19L4 FES TRIM23 SLX9 SEMA3E RPF1 SUCO STAM2 NHLRC1 TEX2 RPRD1A CAPZA2 RSF1 TRAPPC13 ITPKC CHRNB4 CGREF1 GSDME SENP6 DPP6 STARD13 NIBAN2 SCFD1 SLC25A36 GALNT3 TMEM151A TMEM59L DAGLA BMP4 USP18 CCN2 CLDN10 RHBG NOL6 ARAP2 TBL1XR1 PDK4 LHX2 PTPRU P4HB THUMPD3 DDX6 NPY1R RDH12 STK3 FASN MRTFA EMP3 FGD3 ATG9B GLS2 VPS54 SCLY SMCHD1 SYT12 MSI2 RANBP6 TPST2 DDX52 CRELD2 YPEL2 CCNT2 DISP3 FGFR1 NPTX1 ARHGAP23 RAB17 ATIC GINS4 CAPN14 GIPC2 HLA-DMB UBE3D LYRM1 UBE2W MLH3 IL6ST ANK1 ANKRD1 FEN1 SULT2B1 H2AC6 RASD2 SAMD11 CD248 LIMD2 NAV2 FZD6 PIM3 GPR160 HERC5 TCF19 NT5DC2 HYAL3 POLR2B ZDHHC15 ITPRIPL2 THAP4 CCNI HS6ST1 PRDM11 ALDH18A1 PAN3 TRMT2A GDF11 HOXC5 CLDN3 RBM43 FZD10 CAMTA1 BLTP3B HSPA12B ADAM10 DYNLT3 LY75 COPS2 STXBP1 LMNB1 UBE2S MTERF2 KRAS JAM3 MRPS34 VWA1 LRP2 MAP6 ESCO1 OSR1 CHRNE EVC ZSWIM4 PIK3AP1 TMEM140 RBP2 PEX3 RAD17 CDH11 SIX2 ERN2 GADD45A ZNF558 SCYL2 KCNH7 ITPRID2 RAB6B MGAT2 SNRPA ANKRD22 RALGPS2 GRP LARP6 TMEM38A SEMA5A CHAF1A JMJD1C FKBP4 PEAR1 F3 RNF168 SLC4A11 SLFNL1 LRP8 GJB3 GTF2A1 MFAP2 SCRN3 MEIS2 PPP1R36 EGR1 SEC62 HERC6 FAAP100 SLK DNMT1 CDKN2C SKAP2 RPS6KA2 NUSAP1 RNASEH2C RNPEPL1 CKB CERCAM UBA6 RIN3 TMOD3 NR2F2 FBLN1 TRMT61A PPP3CA NCK1 DOCK4 CASP6 GPR161 AGPS MAN1A1 MAB21L4 SRPK3 CCDC71L GTPBP6 KCNAB1 TUT4 MMP19 TMTC3 TCIM RCAN1 RIMOC1 TSC22D3 ADRB1 FER1L6 ZFHX2 TMEM100 NAE1 SGK1 RIN1 DMTF1 RBP1 RNF213 P3H3 TMEM14A IRF2BP1 DHCR24 ZNF703 FBXL20 NEK2 OVOL1 PHACTR2 COLEC11 CCBE1 RAB11A SIX5 DALRD3 MOSPD2 STK32C UFSP1 GTF2E1 SUCLA2 GINS2 OPA1 PRKRA MIS18A PHB2 HLCS UBLCP1 UNC5CL RUBCNL ADAMTS4 FNBP1L RYR1 NRP2 TNKS2 CSPG4 MCL1 ADGRF4 TSPOAP1 ANKRD6 ANGPTL4 ATG14 PRKAA1 CYP4F22 ATRX LZIC NLRC5 IFI44L
Column: 12917_2025_4736_MOESM9_ESM.csv--Gene_Name

Paper: PMC12001598
